Gene lists read by software from the paper's tables and supplementary files (Rummagene). Names were converted to human gene symbols, whatever the organism studied; row order is not kept.

Genes (14): ACOX1, ACOX2, ACTB, AHR, CD36, CYP1A1, CYP1A2, CYP2B6, CYP3A4, FASN, GAPDH, MLXIPL, SCD, SREBF1
Column: 204_2021_Article_2997.nxml--Gene
Caption: Incubation for gene expression analysis was performed in **1**  Sequences of real-time RT-PCR primersENSG00000075624ENSG00000111640ENSG00000161533ENSG00000168306ENSG00000106546ENSG00000135218ENSG00000140465ENSG00000140505ENSG00000197408ENSG00000160868ENSG00000169710ENSG00000009950ENSG00000144852ENSG00000143257ENSG00000099194ENSG00000072310

Genes (16): ACOX1, ACOX2, ACTB, AHR, CD36, CYP1A1, CYP1A2, CYP2B6, CYP3A4, FASN, GAPDH, MLXIPL, NR1I2, NR1I3, SCD, SREBF1
Column: 204_2021_Article_2997.nxml--Accession_number

Paper: PMC8032629
